Paper: PMC11909143
Gene lists read by software from the paper's tables and supplementary files (Rummagene). Names were converted to human gene symbols, whatever the organism studied; row order is not kept.

Column: 41598_2025_85957_MOESM2_ESM.xlsx-MitoCarta3_0-Table_2_MitoCarta3_0_sources_of_mitochondrial_genes
Genes (1133): AADAT AARS2 AASS ABAT ABCA9 ABCB10 ABCB6 ABCB7 ABCB8 ABCD1 ABCD2 ABCD3 ABHD10 ABHD11 ACAA1 ACAA2 ACACA ACACB ACAD10 ACAD11 ACAD8 ACAD9 ACADL ACADM ACADS ACADSB ACADVL ACAT1 ACCS ACLY ACO2 ACOD1 ACOT11 ACOT13 ACOT2 ACOT7 ACOT9 ACP6 ACSF2 ACSF3 ACSL1 ACSL6 ACSM1 ACSM2A ACSM2B ACSM3 ACSM4 ACSM5 ACSS1 ACSS3 ADCK1 ADCK2 ADCK5 ADCY10 ADHFE1 AFG1L AFG3L2 AGK AGMAT AGPAT4 AGPAT5 AGXT AGXT2 AHCYL1 AIFM1 AIFM2 AIFM3 AK2 AK3 AK4 AKAP1 AKAP10 AKR1B10 AKR7A2 ALAS1 ALAS2 ALDH18A1 ALDH1B1 ALDH1L1 ALDH1L2 ALDH2 ALDH3A2 ALDH4A1 ALDH5A1 ALDH6A1 ALDH7A1 ALDH9A1 ALKBH1 ALKBH7 AMACR AMT ANGEL2 ANTKMT APEX1 APOO APOOL ARF5 ARG2 ARL2 ARMC10 ARMCX1 ARMCX2 ARMCX3 ARMCX6 ASPNAT ATAD1 ATAD3A ATAD3B ATP23 ATP5F1A ATP5F1B ATP5F1C ATP5F1D ATP5F1E ATP5IF1 ATP5MC1 ATP5MC2 ATP5MC3 ATP5ME ATP5MF ATP5MF-PTCD1 ATP5MG ATP5MJ ATP5MK ATP5PB ATP5PD ATP5PF ATP5PO ATPAF1 ATPAF2 ATPSCKMT AUH AURKAIP1 BAD BAK1 BAX BBC3 BCAT2 BCKDHA BCKDHB BCKDK BCL2 BCL2A1 BCL2L1 BCL2L10 BCL2L11 BCL2L13 BCL2L2 BCO2 BCS1L BDH1 BID BIK BLOC1S1 BNIP3 BNIP3L BOK BOLA1 BOLA3 BPHL C15orf61 C1QBP C2orf69 C5orf63 C6orf136 C8orf82 CA5A CA5B CARS2 CASP3 CASP8 CASP9 CAT CBR3 CBR4 CCDC127 CCDC51 CCDC90B CDK5RAP1 CEP89 CHCHD1 CHCHD10 CHCHD2 CHCHD3 CHCHD4 CHCHD5 CHCHD6 CHCHD7 CHDH CHPT1 CISD1 CISD3 CKMT1A CKMT1B CKMT2 CLPB CLPP CLPX CLYBL CMC1 CMC2 CMC4 CMPK2 COA1 COA3 COA4 COA5 COA6 COA7 COA8 COASY COMT COMTD1 COQ10A COQ10B COQ2 COQ3 COQ4 COQ5 COQ6 COQ7 COQ8A COQ8B COQ9 COX10 COX11 COX14 COX15 COX16 COX17 COX18 COX19 COX20 COX4I1 COX4I2 COX5A COX5B COX6A1 COX6A2 COX6B1 COX6B2 COX6C COX7A1 COX7A2 COX7A2L COX7B COX7B2 COX7C COX8A COX8C COXFA4 COXFA4L3 CPOX CPS1 CPT1A CPT1B CPT1C CPT2 CRAT CRLS1 CROT CRY1 CRYZ CS CSKMT CYB5B CYB5R3 CYC1 CYCS CYP11A1 CYP11B1 CYP11B2 CYP24A1 CYP27A1 CYP27B1 D2HGDH DAP3 DARS2 DBI DBT DCAKD DCXR DDX28 DECR1 DELE1 DGLUCY DGUOK DHODH DHRS1 DHRS2 DHRS4 DHRS7B DHTKD1 DHX30 DIABLO DLAT DLD DLST DMAC1 DMAC2 DMAC2L DMGDH DMPK DNA2 DNAJA3 DNAJC11 DNAJC15 DNAJC19 DNAJC28 DNAJC30 DNAJC4 DNLZ DNM1L DTYMK DUS2 DUT EARS2 ECH1 ECHDC1 ECHDC2 ECHDC3 ECHS1 ECI1 ECI2 ECSIT EFHD1 EHHADH ELAC2 ENDOG EPHX2 ERAL1 ETFA ETFB ETFBKMT ETFDH ETFRF1 ETHE1 EXD2 EXOG FABP1 FAHD1 FAHD2A FAM162A FAM185A FARS2 FASN FASTK FASTKD1 FASTKD2 FASTKD3 FASTKD4 FASTKD5 FBXL4 FDPS FDX1 FDX2 FDXR FECH FH FHIT FIS1 FKBP10 FKBP8 FLAD1 FMC1 FOXRED1 FPGS FTH1 FTMT FUNDC1 FUNDC2 FXN GADD45GIP1 GARS1 GATB GATC GATD3 GATM GCAT GCDH GCSH GDAP1 GFER GFM1 GFM2 GHITM GLDC GLOD4 GLRX2 GLRX5 GLS GLS2 GLUD1 GLUD2 GLYAT GLYCTK GOLPH3 GOT2 GPAM GPAT2 GPD2 GPT2 GPX1 GPX4 GRHPR GRPEL1 GRPEL2 GRSF1 GSR GSTK1 GSTZ1 GTPBP10 GTPBP3 GTPBP6 GUF1 GUK1 HADH HADHA HADHB HAGH HAO2 HARS2 HCCS HDHD3 HDHD5 HEBP1 HEMK1 HIBADH HIBCH HIGD1A HIGD2A HINT1 HINT2 HINT3 HMGCL HMGCS2 HOGA1 HPDL HSCB HSD17B10 HSD17B4 HSD17B8 HSDL1 HSDL2 HSPA9 HSPD1 HSPE1 HTATIP2 HTD2 HTRA2 IARS2 IBA57 IDE IDH2 IDH3A IDH3B IDH3G IDI1 IFI27 IMMP1L IMMP2L IMMT ISCA1 ISCA2 ISCU ISOC2 IVD KARS1 KGD4 KMO KYAT3 L2HGDH LACTB LACTB2 LAP3 LARS2 LDHAL6B LDHB LDHD LETM1 LETM2 LETMD1 LIAS LIG3 LIPT1 LIPT2 LONP1 LRPPRC LYPLA1 LYPLAL1 LYRM1 LYRM2 LYRM4 LYRM7 LYRM9 MACROD1 MAIP1 MALSU1 MAOA MAOB MARCHF5 MARS2 MAVS MCAT MCCC1 MCCC2 MCCD1 MCEE MCL1 MCRIP2 MCU MCUB MCUR1 MDH2 ME2 ME3 MECR METAP1D METTL15 METTL17 METTL4 METTL5 METTL8 MFF MFN1 MFN2 MGARP MGME1 MGST1 MGST3 MICOS10 MICOS13 MICU1 MICU2 MICU3 MIEF1 MIEF2 MIGA1 MIGA2 MIMS1 MIMS2 MIPEP MISO1 MIX23 MLYCD MMAA MMAB MMADHC MMUT MOCS1 MPC1 MPC1L MPC2 MPST MPV17 MPV17L MPV17L2 MRM1 MRM2 MRM3 MRPL1 MRPL10 MRPL11 MRPL12 MRPL13 MRPL14 MRPL15 MRPL16 MRPL17 MRPL18 MRPL19 MRPL2 MRPL20 MRPL21 MRPL22 MRPL23 MRPL24 MRPL27 MRPL28 MRPL3 MRPL30 MRPL32 MRPL33 MRPL34 MRPL35 MRPL36 MRPL37 MRPL38 MRPL39 MRPL4 MRPL40 MRPL41 MRPL42 MRPL43 MRPL44 MRPL45 MRPL46 MRPL47 MRPL48 MRPL49 MRPL50 MRPL51 MRPL52 MRPL53 MRPL54 MRPL55 MRPL57 MRPL58 MRPL9 MRPS10 MRPS11 MRPS12 MRPS14 MRPS15 MRPS16 MRPS17 MRPS18A MRPS18B MRPS18C MRPS2 MRPS21 MRPS22 MRPS23 MRPS24 MRPS25 MRPS26 MRPS27 MRPS28 MRPS30 MRPS31 MRPS33 MRPS34 MRPS35 MRPS5 MRPS6 MRPS7 MRPS9 MRRF MRS2 MSRA MSRB2 MSRB3 MT-ATP6 MT-ATP8 MT-CO1 MT-CO2 MT-CO3 MT-CYB MT-ND1 MT-ND2 MT-ND3 MT-ND4 MT-ND4L MT-ND5 MT-ND6 MTARC1 MTARC2 MTCH1 MTCH2 MTERF1 MTERF2 MTERF3 MTERF4 MTFMT MTFP1 MTFR1 MTFR1L MTFR2 MTG1 MTG2 MTHFD1L MTHFD2 MTHFD2L MTHFS MTIF2 MTIF3 MTO1 MTPAP MTRES1 MTRF1 MTRF1L MTRFR MTX1 MTX2 MTX3 MUL1 MUTYH MYG1 MYO19 NADK2 NAGS NARS2 NAXD NAXE NBR1 NDUFA1 NDUFA10 NDUFA11 NDUFA12 NDUFA13 NDUFA2 NDUFA3 NDUFA5 NDUFA6 NDUFA7 NDUFA8 NDUFA9 NDUFAB1 NDUFAF1 NDUFAF2 NDUFAF3 NDUFAF4 NDUFAF5 NDUFAF6 NDUFAF7 NDUFAF8 NDUFB1 NDUFB10 NDUFB11 NDUFB2 NDUFB3 NDUFB4 NDUFB5 NDUFB6 NDUFB7 NDUFB8 NDUFB9 NDUFC1 NDUFC2 NDUFS1 NDUFS2 NDUFS3 NDUFS4 NDUFS5 NDUFS6 NDUFS7 NDUFS8 NDUFV1 NDUFV2 NDUFV3 NEU4 NFS1 NFU1 NGRN NIF3L1 NIPSNAP1 NIPSNAP2 NIPSNAP3A NIPSNAP3B NIT1 NIT2 NLN NLRX1 NME3 NME4 NME6 NMNAT3 NNT NOA1 NOCT NRDC NSUN2 NSUN3 NSUN4 NT5DC2 NT5DC3 NT5M NTHL1 NUBPL NUDT13 NUDT19 NUDT2 NUDT5 NUDT6 NUDT8 NUDT9 OAT OCIAD1 OCIAD2 OGDH OGDHL OGG1 OMA1 OPA1 OPA3 OSBPL1A OSGEPL1 OTC OXA1L OXCT1 OXCT2 OXLD1 OXNAD1 OXR1 OXSM PABPC5 PAICS PAM16 PANK2 PARK7 PARL PARS2 PC PCBD2 PCCA PCCB PCK2 PDE12 PDE2A PDF PDHA1 PDHA2 PDHB PDHX PDK1 PDK2 PDK3 PDK4 PDP1 PDP2 PDPR PDSS1 PDSS2 PET100 PET117 PEX11B PGAM5 PGS1 PHB1 PHB2 PHYH PICK1 PIF1 PIGBOS1 PINK1 PISD PITRM1 PLD6 PLGRKT PLPBP PLSCR3 PMAIP1 PMPCA PMPCB PNKD PNPLA8 PNPO PNPT1 POLB POLDIP2 POLG POLG2 POLQ POLRMT PPA2 PPIF PPM1K PPOX PPTC7 PRDX2 PRDX3 PRDX4 PRDX5 PRDX6 PRELID1 PRELID2 PRELID3A PRELID3B PREPL PRIMPOL PRKACA PRKN PRODH PRODH2 PRORP PRSS35 PRXL2A PTCD1 PTCD2 PTCD3 PTGES2 PTGR3 PTPMT1 PTRH1 PTRH2 PUS1 PUSL1 PXMP2 PXMP4 PYCR1 PYCR2 PYURF QDPR QRSL1 QTRT1 RAB24 RAB5IF RARS2 RBFA RCC1L RDH13 RDH14 RECQL4 REXO2 RFK RHOT1 RHOT2 RIDA RMDN1 RMDN3 RMND1 RNASEH1 ROMO1 RPIA RPUSD3 RPUSD4 RSAD1 RTL10 RTN4IP1 SAMM50 SARDH SARS2 SCO1 SCO2 SCP2 SDHA SDHAF1 SDHAF2 SDHAF3 SDHAF4 SDHB SDHC SDHD SDR39U1 SDSL SELENOO SEPTIN4 SERAC1 SERHL2 SETD9 SFXN1 SFXN2 SFXN3 SFXN4 SFXN5 SHMT2 SIRT3 SIRT4 SIRT5 SLC25A1 SLC25A10 SLC25A11 SLC25A12 SLC25A13 SLC25A14 SLC25A15 SLC25A16 SLC25A18 SLC25A19 SLC25A20 SLC25A21 SLC25A22 SLC25A23 SLC25A24 SLC25A25 SLC25A26 SLC25A27 SLC25A28 SLC25A29 SLC25A3 SLC25A30 SLC25A31 SLC25A32 SLC25A33 SLC25A34 SLC25A35 SLC25A36 SLC25A37 SLC25A38 SLC25A39 SLC25A4 SLC25A40 SLC25A41 SLC25A42 SLC25A43 SLC25A44 SLC25A45 SLC25A46 SLC25A47 SLC25A48 SLC25A5 SLC25A51 SLC25A52 SLC25A53 SLC25A6 SLC30A9 SLC8B1 SLIRP SMDT1 SMIM20 SMIM8 SNAP29 SND1 SOD1 SOD2 SPATA19 SPATA20 SPG7 SPHK2 SPHKAP SPIRE1 SPR SPRYD4 SPTLC2 SQOR SSBP1 STAR STARD7 STOM STOML2 STX17 STYXL1 SUCLA2 SUCLG1 SUCLG2 SUGCT SUOX SUPV3L1 SURF1 SYNJ2BP TACO1 TAMM41 TARS2 TCAIM TDRKH TEFM TFAM TFB1M TFB2M THEM4 THEM5 THG1L THNSL1 TIMCC TIMM10 TIMM10B TIMM13 TIMM17A TIMM17B TIMM21 TIMM22 TIMM23 TIMM29 TIMM44 TIMM50 TIMM8A TIMM8B TIMM9 TIMMDC1 TK2 TMEM11 TMEM126A TMEM126B TMEM143 TMEM14C TMEM177 TMEM186 TMEM205 TMEM65 TMEM70 TMLHE TOMM20 TOMM20L TOMM22 TOMM34 TOMM40 TOMM40L TOMM5 TOMM6 TOMM7 TOMM70 TOP1MT TOP3A TRAP1 TRIAP1 TRIT1 TRMT1 TRMT10C TRMT2B TRMT5 TRMT61B TRMU TRNT1 TRUB2 TSFM TSPO TST TSTD1 TTC19 TUFM TWNK TXN2 TXNRD1 TXNRD2 UCP1 UCP2 UCP3 UNG UQCC1 UQCC2 UQCC3 UQCC4 UQCR10 UQCR11 UQCRB UQCRC1 UQCRC2 UQCRFS1 UQCRH UQCRQ USP30 VARS2 VDAC1 VDAC2 VDAC3 VPS13D VWA8 WARS2 XPNPEP3 YARS2 YBEY YME1L1 YRDC

Column: 41598_2025_85957_MOESM2_ESM.xlsx-immune_factors-Table_2_Different_immune_factors_were_downloaded_from_the_TISIDB_database
Genes (21): BTLA CD160 CD244 CD274 CD96 CSF1R CTLA4 HAVCR2 IDO1 IL10 IL10RB KIR2DL1 LAG3 LGALS9 NECTIN2 PDCD1 PDCD1LG2 TGFB1 TGFBR1 TIGIT VTCN1

Column: 41598_2025_85957_MOESM2_ESM.xlsx-immune_factors-Unnamed_1
Genes (43): CD27 CD276 CD28 CD40 CD40LG CD48 CD70 CD80 CD86 CXCL12 CXCR4 ENTPD1 HHLA2 ICOS ICOSLG IL6 IL6R KLRC1 KLRK1 LTA MICB NT5E PVR RAET1E STING1 TMIGD2 TNFRSF13B TNFRSF13C TNFRSF14 TNFRSF17 TNFRSF18 TNFRSF25 TNFRSF4 TNFRSF8 TNFRSF9 TNFSF13 TNFSF13B TNFSF14 TNFSF15 TNFSF18 TNFSF4 TNFSF9 ULBP1

Column: 41598_2025_85957_MOESM2_ESM.xlsx-immune_factors-Unnamed_2
Genes (41): CCL1 CCL11 CCL13 CCL14 CCL15 CCL16 CCL17 CCL18 CCL19 CCL2 CCL20 CCL21 CCL22 CCL23 CCL24 CCL25 CCL26 CCL27 CCL28 CCL3 CCL4 CCL5 CCL7 CCL8 CX3CL1 CXCL1 CXCL10 CXCL11 CXCL12 CXCL13 CXCL14 CXCL16 CXCL17 CXCL2 CXCL3 CXCL5 CXCL6 CXCL8 CXCL9 XCL1 XCL2
